Paper: PMC13631871
Gene lists read by software from the paper's tables and supplementary files (Rummagene). Names were converted to human gene symbols, whatever the organism studied; row order is not kept.

Column: TEMI_A_2735154_SM4993.docx-1-Cytokine; TEMI_A_2735154_SM4993.docx-2-Cytokine
Genes (10): CXCL10, CXCL11, CXCL9, IL10, IL12B, IL17A, IL18, IL2, IL6, TNF
